Source: Rummagene, which extracts columns of genes from supplementary tables. Genes are given as human symbols even where the study used another organism, and not in the table's order.

Genes (18): CD8A, CD19, SDC1, IL7R, CR2, CD4, CD24, CCR4, SELL, CCR7, CCR6, CD27, CXCR5, FAS, CD38, MME, NCAM1, CD14
Column: DataSheet_1.docx-1-Antigen; DataSheet_1.docx-1-Antigen_1
Caption: informed consent was obtained from all patients. All further cohort details are described in **Supplementary Material and Methods**  Click here for additional data file

Paper: PMC8964088
